Paper: PMC9492875
Source: Rummagene, which extracts columns of genes from supplementary tables. Genes are given as human symbols even where the study used another organism, and not in the table's order.

Column: DataSheet_1.docx-0-protein
Caption: for readability. Protein expression was log-transformed to normalize, and assessed for distribution/quality control ( **Figure S1**)  Click here for additional data file
Genes (42): CCL11, CCL2, CCL3, CCL4, CCL7, CSF1, CSF3, CXCL1, CXCL10, CXCL8, CXCL9, EGF, FGF2, FLT3LG, IFNA2, IFNG, IL10, IL12A, IL12B, IL13, IL15, IL17A, IL17F, IL18, IL1A, IL1B, IL1RN, IL2, IL22, IL25, IL27, IL4, IL5, IL6, IL7, IL9, LTA, PDGFA, PDGFB, TGFA, TNF, VEGFA

Column: DataSheet_1.docx-2-protein
Caption: for readability. Protein expression was log-transformed to normalize, and assessed for distribution/quality control ( **Figure S1**)  Click here for additional data file
Genes (40): CCL11, CCL2, CCL3, CCL4, CCL7, CSF1, CSF3, CXCL1, CXCL10, CXCL8, CXCL9, EGF, FGF2, FLT3LG, IFNA2, IFNG, IL10, IL12A, IL12B, IL13, IL15, IL17A, IL17F, IL18, IL1A, IL1B, IL1RN, IL2, IL22, IL25, IL27, IL4, IL5, IL6, IL7, IL9, PDGFA, PDGFB, TGFA, TNF
